Paper: PMC10970626
Source: Rummagene, which extracts columns of genes from supplementary tables. Genes are given as human symbols even where the study used another organism, and not in the table's order.

Column: genes-15-00312.nxml-Table_5-Gene
Genes (9): ADCYAP1R1, CCNK, CIAO2B, CIMIP1, KPRP, S100A9, SERTM1, SHQ1, VWCE

Column: genes-15-00312.nxml-Table_6-Gene_5
Genes (5): CCNK, KCNK10, SERTM1, SHQ1, VWCE

Column: genes-15-00312.nxml-Table_8-Gene_9
Genes (5): ANXA8L1, CARD16, EPCAM, SIPA1L3, TINCR

Column: genes-15-00312.nxml-Table_9-Gene
Genes (8): AP1G1, CCDC89, DSC3, DSG3, FBXL13, ICA1L, MSMO1, MUC5B
